Paper: PMC11532231
Source: Rummagene, which extracts columns of genes from supplementary tables. Genes are given as human symbols even where the study used another organism, and not in the table's order.

Column: mmc10.xlsx-BCC_vs_Solar_Keratosis-Unnamed_2
Genes (37): TPM1, MPO, UBE2I, PHGDH, DDAH1, PSMD11, SARNP, CRNN, TKFC, KRT8, DPYSL3, PARP1, APEX1, BDH2, GNAI2, EPB41L2, MARS1, TBCB, TAGLN, COTL1, ACTB, CDC37, KHSRP, ARL3, TTN, ISLR, SERPING1, VCAN, JCHAIN, ANXA3, HNRNPK, PFN2, SERPINH1, HNRNPAB, FGB, CORO1A, RCN3

Column: mmc13.csv--Gene_Name
Genes (37): SEC14L2, TIMM50, HPGDS, TGM3, SPRR3, VWA5A, C19orf33, CEACAM5, PFN2, ASMTL, CARD16, VCAN, SMS, IGF2BP3, EPCAM, PPME1, TPM2, PHGDH, FBLN5, TDRD15, HLCS, MAGED2, GALK2, SULT1E1, SERPINB13, MYH11, ISYNA1, GPD1L, PRIM2, ITPK1, CRNN, KRT10, XRCC4, PALM, DDAH1, SCLY, KRT27
